Gene lists read by software from the paper's tables and supplementary files (Rummagene). Names were converted to human gene symbols, whatever the organism studied; row order is not kept.

Genes (323): KHDRBS1, CA10, SLN, SMURF1, CIB2, FBXO41, LBH, FBXO34, LIMA1, MXRA7, CALB1, GADL1, SALL1, ZDHHC16, CA2, HAPLN1, PTPN13, LRRFIP1, GPR78, LYPD6, TECTB, PPP1R14D, CDC14A, PRKAA1, SGCE, MMD2, SACM1L, ENOX1, FUT8, S100A1, ATP2B2, DCLK3, TNKS, GSE1, DNM1, KCNG4, S100Z, GTF2IRD1, TRIM36, ARHGAP20, CENPV, NRG4, PRKCE, MYO1H, TCP11L1, RGS9BP, EPB41L3, BAIAP2L1, SPATS2L, EEIG2, PLCH1, NEO1, CACNA2D4, TLCD4, PPFIBP1, CLCN4, CTTN, PALM2AKAP2, DLL4, TTC7B, AGPAT3, GPAM, NEDD8, NCF4, ROCK2, MMD, OGFRL1, MOB2, REEP1, RELN, CDH8, ESAM, HELB, WIPF3, TP53INP1, SEC61A1, LRRC4C, SLC34A2, SERF2, TENT5A, KCNQ4, AOX1, KLHL2, PRKG2, SATB1, BACH2, PTPRD, SH2D4A, CLASP1, UBE2E3, PLCG1, POU3F3, KLHL9, B3GALT2, ST6GALNAC3, KCNH7, LMO3, CDKL5, ABHD12, HMGCS1, EEF2K, STAC, SMIM28, TMEM237, PUDP, NEFL, EZR, B3GALNT2, CELA2A, LGI1, PIK3IP1, STC1, CNTNAP5, RPS26, REEP6, FAM171A1, CALML4, LZIC, NR3C1, HSPA4, NMRAL1, RORB, PIP4K2A, CDO1, ITSN2, GFRAL, BARHL1, OMP, PLAGL1, SYNPO2, SLC20A2, GLDC, CPLX1, NEFM, GRXCR1, THAP7, SALL3, UBE4B, KIAA1671, ST3GAL5, FAM149A, IL7, SNCG, CSMD1, IDH3A, TMTC1, ARSH, IRX5, NHS, IGFBP2, FAM174B, AVL9, TRIO, SRPK2, GEMIN5, NR2F2, LDLRAD4, PROSER2, BMP4, RET, MBOAT2, PRKAR2B, GFOD1, CLDN5, SHPK, DCLK1, KCNN2, EEF1G, CDH12, UTRN, TRABD2B, TRIM2, MIGA2, POU3F2, MCOLN3, ALS2CL, PSAP, SLC35D4, SLC9A3, GCLC, RAPGEF2, TUBGCP3, PHTF2, CHSY1, SEC24D, ARHGEF6, MICALL2, FBXL2, FBXO6, KIAA1217, GCFC2, NRIP3, SYNJ2, HTR4, IGFBP5, SDR42E2, FCHSD2, WLS, FBXL14, EPB41L4B, NXPH2, RCAN1, RFFL, PLIN2, CSGALNACT2, WDFY2, ARHGEF28, ANAPC4, WASF1, EGLN3, NELL2, CA5A, SMARCA5, UBL5, CYP4V2, NR0B1, TRPS1, STK26, HNRNPUL2, COQ3, SULF2, C14orf180, TUSC2, ATP6V1A, MBOAT1, SEMA5B, MYO3A, FIGN, CDS1, KLHL5, TMEM229B, VSTM2A, FSTL5, PKD2, ST6GAL1, SVEP1, SULT4A1, KCNG3, HTR1B, FAXC, ATP1A1, MYO18A, FBXW4, YME1L1, NUP214, TRPV1, FRS2, CCDC50, DENND4C, NRGN, ID4, CDH2, LMO7, PAQR9, SUV39H1, WAC, NETO2, BCL2L10, WAPL, VPS13A, DRP2, SFMBT2, SYT15, CRMP1, COL4A1, NLGN1, FMC1, CASD1, APELA, AMPD3, STK38L, CXADR, ZMYM2, NR2F1, MBLAC2, NABP1, ARHGAP42, OTUD7B, ATP6V1C2, GPR160, SLC9A4, SNX14, GIPC2, GPR68, FAM110C, EMX2, OSBPL3, MAD1L1, GATA3, MCF2L, LRRC1, TNFRSF21, TOE1, CAPN7, PKIA, JARID2, RAB32, FGL1, ITPKB, TIAM1, PPP1R9B, NALCN, SAMSN1, KCTD10, ST3GAL4, EDIL3, ST3GAL1, CNOT6L, WWC1, FRY, AK1, PKN3, CWH43, COL4A2, IGF1R, FRMD1, EXT2, GPR156, FGFR3, GALM, ACKR4, PLXNA1, CCP110
Column: mmc3.xlsx-c5_vs_c1_6_upregulated_genes-x

Genes (149): ST8SIA6, STK32A, PDE4B, ZMYND10, SLC9A9, ME1, RASL11B, PACRG, SPEF2, KCNA6, FKBP1B, OSBPL6, PTPRQ, ANO2, TEKT1, FAM107A, LRRIQ1, IL1RAP, HSPA2, HYDIN, FHOD3, OSBPL1A, LSAMP, RRAD, HSPB9, CFAP52, ATP8B1, SDK1, PLXNA2, MGST1, RSPH1, EPB41L4A, ARID5B, STOX1, NFASC, STXBP5L, PALLD, OPCML, TNC, MORN5, CFAP74, ATF3, ANXA5, AMY2A, EHD3, RAB36, PCDH20, GULP1, AMOT, AMIGO2, NCKAP5, KALRN, NREP, MTSS1, TLL2, DRD3, SLK, PAX2, CRABP1, TBX2, TMEM117, EYA1, NKAIN4, BASP1, KIAA1210, DSEL, CIB3, PCP4, FHL3, CFAP99, NMB, KCNA3, LRGUK, ROPN1L, BEGAIN, USP46, RIPK4, HPCAL1, CKB, CLXN, TAFA1, RGS2, KRT222, SULF1, BMP2, MUC13, LDHB, AGPAT4, VRK2, MYO3B, DYDC1, RARB, TFPI, CREB5, RASD2, CFAP126, CFAP73, ADAMTS2, ANXA4, FGFR2, PIERCE1, KIF16B, GNG10, GSTO1, CUTA, CALB2, DNAI2, GALNT6, SCHIP1, ODAD2, OTOG, TTC6, BAALC, BTG2, ELFN1, STARD10, SYN3, GPC3, RIBC2, EFHC1, DAW1, TBX3, TMCC2, DNAI1, CHGB, TRIB3, NINJ1, NPHP3, RSPO3, NME1, CAMK1D, USH1C, NEK10, PTPRZ1, FBXO39, BCL11A, B3GLCT, SLC26A4, MID1IP1, VIM, RBFOX3, KCNB2, CFAP144, EFCAB6, MAP1A, LPGAT1, ARL13B, RSPH9, GRTP1
Column: mmc3.xlsx-c5vsc1c6_downregulated-x

Genes (174): FBLN7, FOS, SPIRE1, GALNT3, JAG1, AKAP19, WNT7A, NLGN1, FRZB, PTX3, SCG5, ANXA5, TWSG1, CDK18, PDGFD, SCN2A, RASSF9, DPYSL3, AGR3, IQGAP2, SNTB1, AGR2, CYP2D6, NRP1, CTSC, SCG3, TALDO1, CLDN9, JUN, PIM3, KIF19, ENTPD3, COL5A2, MMEL1, ITGB4, SCRG1, MFGE8, SLCO1B1, TMEM74, GASK1A, MUSTN1, SERPINF1, OTOP1, SERPING1, USH1C, LYPD1, NELFA, RTN1, CALD1, MLC1, ATF3, CSGALNACT1, DMD, FSTL1, FAR2, CTBS, KHDRBS3, DKK3, SLC25A33, GNG4, PPP1R3C, MANSC1, BIN1, NCOA7, DST, LRRC7, SORBS2, TIMP2, CPN1, ELOVL5, COL4A3, CADM2, EGR1, OTOL1, C2CD4A, IGSF10, COLEC12, PLXNA4, DHRS7, IFI27L2, GPR37L1, MDK, TBX3, FAM13A, SH3BGRL, MMP2, CDR2, ISLR, GPRC5C, ANGPTL1, TNC, FLNB, AFAP1, YJEFN3, CCN1, PDLIM5, DUSP1, BTG2, ALDH1A3, PDGFRL, ABLIM3, SYNM, KRT7, COL8A2, PIK3AP1, STRA6, CSPG5, HEYL, GPC6, ZCCHC24, PLEKHH1, CDH4, SYNE2, NDEL1, PLEKHG4, MOB3B, VCAN, VIM, MATN4, PROSER2, CHRDL1, STOX1, COL15A1, INHBB, MGAT5, COL9A1, UNC5C, TSPAN4, METRNL, MACF1, RARB, PDZD2, ASPNAT, ADGRL3, DIPK1C, KIF21A, ZC3H6, SKI, KRT19, KIT, OTOG, KMT2E, BTG1, SLK, TPPP3, EGFL6, PHLDA1, NBL1, GSG1L, LGMN, IGSF11, SELENBP1, THSD7A, SOX8, KRT222, ASB7, EPAS1, ACAP2, SF3B3, PDZRN4, DSP, IGFBP7, PTMS, ASAP1, BRICD5, IL34, LTBP1, SPRY1, HTRA1, CADM1, HSPA2, HES5, F3, COL4A4
Column: mmc4.xlsx-c3_vs_c2_4_7_upregulated_degs-x

Genes (53): SLC9A4, MAP1B, TMSB4X, ELOVL2, ID2, UBL5, ST6GAL1, SEMA3D, HEY2, DCLK1, S100A1, GPR162, ATOH8, FAM89A, TUBB2A, GATA2, ISL1, ETV4, MYO1H, SH3BGRL2, TECTB, CALB1, SLC35B2, ATP2B2, CMTM8, PIK3IP1, NR2F1, UCHL1, MARCKS, FGF12, PLEKHG1, PTPRZ1, TIMP3, SERF2, OST4, MANF, LDLRAD4, NR2F2, SALL1, UPK1B, RORB, CISD2, LMBR1, IGFBP2, BASP1, STC1, MTCL1, GATA3, CSRP2, H4C15, CA2, FGFR3, ZC3H10
Column: mmc4.xlsx-c3_vs_c2_4_7_downregulated_degs-x

Genes (1800): EMB, CYP20A1, ZNF385B, PAQR8, KCNMA1, WDR77, TMEM208, BSG, MPC1, LCAT, TTYH3, SLC17A6, NUP37, SLC25A22, PARP8, KCTD12, B3GNT9, SEMA6A, SNX9, ITPRID2, CISD3, HECTD3, AGBL5, RAB36, DBI, ATP6V0E2, PACRG, SOX10, TSPAN15, CDC14A, TMC1, DYNLT1, OTOGL, RTN4RL2, ROBO1, MRPL45, MPP2, KCNJ16, FNTB, WASL, DST, TPST1, COBL, CHMP1A, CHRAC1, DERA, CAPZA1, TP53I11, SNRNP27, NDUFS6, DNAJA1, CETN2, TJP1, FGD6, EIF3E, IER3IP1, ETV5, CDC42BPB, SCN8A, USH2A, DKK3, CEP350, OSBPL11, CHCHD3, POU4F3, PTPN4, PTPA, HSP90B1, EIF2S3, NFATC1, GSTO1, RIBC2, GALNT2, PKIG, TEX9, GRTP1, PRDX6, SERINC3, ACP6, MTFR1, SEC61A1, TMSB4X, FUNDC1, ENKUR, SLC26A11, EPHA10, AP3B2, PODXL, ODAD2, DNAL4, FBN3, MAP1LC3B, P4HA1, LYPD6, LY86, PELI1, ITPA, WASHC3, TMEM35A, ZFYVE28, TNKS2, RAB3C, PAICS, CHGB, ARVCF, HEY2, TMPO, S100A1, KLF4, ELOVL5, LIMCH1, ARL4C, GRAMD1C, TGFBR2, DUSP16, MTCL3, TMEM255B, LOXHD1, CLIC4, NIPA2, SYNRG, MMP2, STK16, TOX2, SLC9B2, PIK3C2A, DYTN, WWC2, FARSB, FADS2, CBLN2, SSBP2, NIPAL2, H2AJ, NDUFB5, GLTP, TRIM25, DHCR7, GABRG1, SMPX, TMEM218, HSPB9, VAV3, ARHGAP21, CDKL5, TECTB, FRZB, RALGAPA2, PLXNB2, PSAP, MRPL12, PDE4B, DRC11, SDC3, LOXL1, CDK8, GIPC3, CCDC25, CTH, KIAA1210, CORO2B, IRAK2, DTD1, PIWIL1, THOC5, IRX2, TLL2, F2RL3, TNS3, DRG1, SLC45A3, ZC3H6, H3-5, CPZ, RNF123, ZMYND10, DDT, GSN, RRAGA, DPY19L4, DSCC1, ARHGAP18, ESYT3, FIP1L1, NT5DC3, RARRES2, RAN, CDKN2AIP, CMTM4, PLEKHA3, EPHX2, RPS4X, MPZL1, ATP6V1B2, ARID1B, ARFIP2, LAMP2, LNX1, GPX2, SGPP2, GAS2L3, ZNF292, CPE, ADIPOR1, UBE2T, STX8, PIK3IP1, EXOSC2, DYNLL2, CCT2, SLC35B2, DSE, UQCRFS1, TAFA4, CFAP99, TMEM45A, RPE, MRPS31, EEIG1, UBQLN4, GRIP2, SOX7, MRPL41, EPB41L2, HNRNPLL, CTNND2, XKRX, PALLD, SELENOH, TMC2, GPC3, TJAP1, DCXR, TCF24, CFAP73, EPB41L5, VAMP7, LPIN2, GTF2A1, MED31, ROPN1L, IFT46, ADAR, ARHGEF18, GPC5, COL5A1, TXNRD3, PRXL2C, TMEM60, NAPB, H4C15, EIF3L, QSOX1, DAW1, SERPINH1, MDH1, RERG, FAM149A, PLPP3, ASTN1, LTK, PGLS, DNAJC3, TMCC2, TEAD1, UROS, COBLL1, LRP8, TOR1AIP1, RPA3, ABHD12B, NDUFA9, ABLIM1, NOL7, NARS1, CMAS, ANKRD12, EGFL7, KCNQ5, FARP1, OPHN1, CISD1, SMOC2, EFCAB10, TXNDC15, HHATL, WSCD2, TMEM216, CAPSL, SORCS3, SLC25A14, ITGB5, GEMIN5, SLC9A4, PRLR, TMEM120A, ANGPTL1, UCHL5, CERKL, USP31, VPS16, SERPINF2, ORMDL1, PROS1, ZBTB47, SH3BGRL3, SLC25A51, PSMA1, PI4KB, GOLGA4, USP44, QKI, ATP5ME, PNRC1, SPOCK3, TNKS, SLC22A23, TMPRSS2, SLC17A8, SH2D4A, CHRNA10, NUDCD3, CABP1, MYO3B, HEG1, OSBPL8, SLC25A3, RABGAP1L, PREB, TIMM22, COL4A6, CCP110, MANF, TMEM86A, KLC1, AKAP9, LLPH, CCN4, TDRD7, EIF2AK4, MTCL1, TMEM258, NAE1, TMPRSS13, CLCA2, RGS12, SNAP91, HNRNPH3, ANTXRL, PTP4A2, AOX1, VPS33B, ITGA9, FDPS, RIMS4, CCDC34, AIMP1, LMO7, ADAMTS7, MORN5, TMEM221, ABI3BP, MSI2, KCNG4, PRPF8, POU4F1, HAT1, GTPBP4, SHTN1, PSEN1, PIERCE1, HK1, DOK5, TBX3, YWHAB, PDCL, CALB2, ATP5IF1, RPL9, USH1G, PPARD, MUC13, RGS2, BCL9, MAP7D3, BMI1, XRN2, ITM2A, BIN1, EBF3, GALC, RBM5, RIC8B, IQCK, SULF1, ZNF516, SLK, RUFY3, ATP2B1, KCNQ2, MIB2, ATP5MJ, GJB2, ADCYAP1, AP5S1, GSTA2, S1PR1, PLD1, CD24, RPL30, SLC4A3, BMP2, FZD3, TFCP2L1, ODF2L, ATF3, ABHD12, AP1B1, GATA2, NDUFV3, SOD1, OGFR, MINDY4B, ALPK2, ADD1, RASSF9, AFAP1, RPA1, MBD4, MRPL32, DPH1, DISP3, REEP6, CLRN2, GRIK4, CLIP4, GLCCI1, CHN1, MED10, SLC25A33, RDX, THBS1, NDUFA10, DYNLT2B, MGAT5, RPLP0, KCNAB2, TEX30, MED12L, MAD1L1, SRSF7, LSM10, NSD2, CTNNAL1, UBL5, TAF7, COL2A1, UBTD2, MTCH2, SH3GLB2, HMOX2, AMER3, EXOC1L, GSTT1, MLYCD, CADM3, RPN2, COL9A2, ME1, CS, CD200, IFT25, TXNL4A, CFAP74, TMPRSS3, TOX3, USP8, GPN3, TKT, RAMAC, GSPT1, PLEKHB1, OTOF, TRRAP, NSRP1, ASPA, PXYLP1, ARPC1A, ENPP1, RPS6, KIAA0319L, IFT43, SERPINE2, SDC1, ZBTB37, SLC45A4, KDSR, TPT1, NEBL, FAM110C, UBE2D1, TMEM170B, TRAP1, PTBP3, SALL1, ZNF706, SOD2, WDR74, ATP6V0D1, FLRT3, RPL5, DNAJA2, GAS2, OTOG, DERL1, LHFPL5, PXDC1, UPF3B, FAM81A, GPX1, BDNF, PLSCR1, NDUFS5, USP10, ELFN1, CKB, KCNJ2, SGCB, RPL8, KANK1, PSMC3, ATG3, SNCG, TBC1D1, CHL1, MTMR3, SYAP1, SOX5, NKAIN4, CAMK2D, GRK5, DNAI1, GRPEL1, LRRN1, CCND2, CDH3, NPTX2, PDGFA, PRDX1, ABCF3, SLC25A29, COX4I1, VRK3, NHERF2, UPK1B, STARD10, NRXN3, MTO1, ARHGAP10, DHRS7B, CADM2, OCM, TTC7A, DDX31, RPN1, COL7A1, ZBTB38, DTYMK, WEE1, RPS27L, DAPK1, CPEB3, STON2, ANTXR2, TOM1, SPATA17, TRPM7, RPL35, REV3L, AGPAT4, ANK3, FAM3C, PEBP1, STXBP6, AHSA1, MINDY3, TRPM3, BMPER, ALDH7A1, COG8, METTL27, ROBO2, PURG, RPL6, SQSTM1, KCNB2, CLN6, RABL6, CFAP45, FLVCR1, NUB1, PTGES3, PLPP1, SRRM3, RPL7, CYP51A1, HYDIN, RPS27A, PIM3, CCDC177, ISL1, MCRIP1, RPL22L1, RCOR1, SGIP1, SH2D4B, ZHX3, EBAG9, RPS14, LY75, TMEM53, MRPS7, ESRP2, MAP2, LRCH3, USP33, ITPR1, SLC7A5, CDCP1, PCDH17, TMEM229B, DSEL, NELFA, NRBP2, TAFA1, FLRT2, MAN2B2, ETV1, ANGPTL4, RBBP4, GRIA2, FKBP4, SPECC1, GLRA3, DPP7, ITGB1, FAM107B, SNCAIP, RTF2, ZDHHC12, ETV4, NFYC, APLP2, LRRC18, KREMEN1, LHX6, MED30, CAB39L, PLXDC2, EDIL3, ELAPOR2, LRGUK, SYNPO2, CTSV, RBFOX2, GPR37L1, SORCS1, IFRD1, DECR2, DTNA, DGCR6L, PSMD12, NEK10, KCNA3, CCDC90B, SDHA, VTI1A, TCHP, ELMOD1, RPL23A, ZCCHC24, CCT7, MRPL42, NDUFA5, TBX2, CREG2, ADGRG1, NAT8, HNRNPR, ARFRP1, EIF3D, SLC38A1, TMT1A, ANO2, CLXN, SORL1, HSPA5, KMT5B, GAK, NRGN, KRAS, MYO16, MICAL3, MIS18A, RALY, ANXA5, HEXB, KDELR2, PDZRN3, USP46, XIRP2, CD164, GTF3C3, MRPL30, FGF1, SDHB, CDK10, IGF1R, MYO1B, ABI2, MPP4, SSBP1, PDLIM5, CDH13, CYP27A1, ADGB, ITGAV, NUDT21, SFRP2, PRKCB, FKBP1C, EGFR, CTNNBIP1, NACA, SOX21, COQ3, MAPK12, THBS2, SEMA3C, LIMA1, SGPL1, DNALI1, SCNN1A, HSPA2, FAU, PAX2, MAP3K7, PDIA3, RACK1, TTYH2, YBX1, PTPRF, NDUFS3, CYP26B1, MACROH2A1, LYPD6B, CIAO2B, DNAAF6, SLC7A14, FBXL16, MXRA5, PPFIBP1, MDN1, LAMB1, PRKG1, RPSA, ARL13B, UBXN6, TLNRD1, ACTG1, SCG5, SNAP25, SLC9A7, CCSER1, LRP3, SMDT1, CA5A, GATA3, FYN, CP, HPRT1, MRPL10, SLC1A3, MRPL48, MND1, LARP1, EGFL6, PCDH9, SEMA5A, RAD52, FBXO6, GATC, ATP6V1H, HNRNPA1, SPATA6, TTC32, KDF1, RTCA, PIH1D2, PAG1, ACAT1, TMEM243, GBE1, CGNL1, HLF, MRPL57, ACKR1, CLDN8, ATP6V0A1, MYO7A, GDI2, MMP16, CEP170B, HINT3, CTNS, TTL, CFAP43, RPL4, OSBPL1A, RANBP17, COX19, SLC25A6, TNFRSF11A, PRELID3A, PSMC2, FZD4, JPH1, PLXNA4, NSG2, BCAS2, SCN3B, TRAPPC2L, NUDT5, MILR1, ARMC8, BNIP3, LHFPL4, TNFRSF11B, PROZ, SCG3, SLITRK6, NKIRAS1, CITED4, CAPRIN2, DACH2, SESN3, FAM114A2, CACNA1G, OGDH, PLXNA2, TENT2, OPCML, LRRC8C, PTGFR, CLDN1, ZNF821, SLC39A13, STC1, RGS11, KRT222, UQCRQ, CAMK2G, NMRK2, ACYP2, ZDHHC16, PAQR9, CASZ1, RSPH1, EYS, PCSK2, VSTM2B, ELP3, ARL6, FRMD4A, MRGBP, ANTXR1, FOS, NEURL1, SURF4, SHISA8, PITPNA, CUEDC2, TRAPPC3, ERP29, CHPF2, DNAJC5B, HSP90AA1, LPL, SPTBN1, ATP5PO, ADAM10, DNAJC12, ELOVL1, ENTPD3, COL9A3, RAI14, DRD3, TIAM1, GABARAPL2, SCUBE2, WSB1, MAPK10, TUSC3, DNAI2, CASK, SNRNP25, SMAP1, CREB3L2, FAT3, NRG1, MATCAP2, MARCKS, MRPS6, NAT9, TCF25, GOLGB1, DUSP6, CD164L2, DCBLD1, LASP1, PCDH15, LINGO1, TENM4, RPS2, LPGAT1, SRSF4, PCYT1B, TATDN1, FKBP1B, SCLT1, FBXO32, TP53BP2, PPIB, RBFOX3, OLFM1, CNTNAP2, ANP32E, HELB, NUCKS1, RPS13, MICALL1, PLEKHH2, CARHSP1, WASF1, CNNM2, ERC1, TASOR, PCLO, RFC5, ABCF2, ABCA5, AARS1, GNB1L, MRPL9, CD63, AFDN, ARHGEF3, ACOT7, DENND5B, DNM1, TMTC2, FSCN2, AMPH, GRXCR1, HAPLN4, IGFBP5, WDTC1, PJVK, UBA2, TIPE1, CACFD1, UBXN2B, LGALSL, ATP5F1C, NDUFS4, ARSJ, DPY30, F2RL1, ARPC4, RASGRP1, MYT1, RBM38, EPCAM, ATP6V0E1, GPR85, ANXA4, RAB11A, NMB, ARNT, RUNX1T1, MRPS11, CEMIP2, TMEM141, CENPX, FEZ2, PFKFB2, RNF145, SH3GL2, LHFPL2, VWA1, COMT, PDHA1, RASL11B, TNIP1, MGAT3, VAPA, APMAP, DENND6B, SH3BGRL2, TNFRSF19, PFN2, LAPTM4A, HSPA4, DYNC2I1, GAPDH, CRCP, MICOS13, CLASP1, KIF21A, VIM, FSTL3, PRUNE2, EIF4A3, SECISBP2, PEX11G, HSPH1, POU3F3, RRM2B, SLC34A2, AIFM1, ABLIM3, ARHGDIA, UBC, LZTS3, DYDC1, SNF8, LAMA2, PIK3R1, NDUFV2, NPRL3, BHLHE40, SLC22A15, TMPRSS9, ACTR3, SRI, TSPAN4, LPAR4, CIB3, TMEM74, PDZD11, SNX25, LYSET, TMEM184A, CCDC146, MDH2, TMEM26, EGLN1, MINAR2, SEC16A, PCDH20, CKAP4, NME2, UTP18, SPTBN5, NECTIN3, LMBR1, SDCBP, MAP1A, ERICH3, WASHC2C, PLS3, TRMT5, EEF1B2, NAA20, C1QBP, SRGAP2, APC, DPH6, TMEM38A, SLC41A3, CDH6, PPP2R5E, NUP85, SNX27, HMCES, SLC68A1, COA6, SGCE, GPR162, DNER, IFT57, EFCAB5, ARL3, SLC25A5, RPL34, PDE6D, CDH23, CCDC107, PIEZO2, CABLES2, OPTN, DNAH5, GLUL, SLC6A6, EIF2AK3, SLC35F1, PIAS2, MOV10L1, NSMCE4A, CFDP1, COX6A1, STAM2, RAB35, MOB2, TMEM100, LGI2, DNAAF11, TMIE, UCHL1, TAOK3, AK2, INPP5B, PACSIN1, BLTP3B, KCNAB1, RCAN2, ACTR3B, LDHA, UQCRC1, STRN, CACYBP, ATOSA, GM2A, POLR2E, PGD, UQCRC2, RAB11FIP1, CYP1B1, SLC16A9, MAK16, CD151, MRPL33, PCCB, SDHAF3, ACBD7, PLSCR5, RAD17, TERF2, RPL10A, HVCN1, PITPNM2, HSD17B7, TRIB3, CLIC5, POLR2C, CYCS, SLC35E3, BAIAP2L2, PAPPA, MPZL2, PCSK5, SYT14, LPAR1, PPP2R3C, NDUFB4, KIF1A, CREG1, DENND3, PPARGC1A, ST6GAL1, FOXG1, TGOLN2, CHMP4B, MADD, PHLPP1, BUD31, FAIM2, FKBP7, ZNF804A, ZNF438, GADL1, LPCAT1, MCTS1, COPS5, CABP2, ITPRIP, FAM167A, SORBS2, PHB2, RTN1, NDUFAF4, STAC, TNNC2, TSPAN7, PSME3IP1, ELOVL6, ALDH4A1, FMN1, PLAT, TM6SF1, TSPAN13, SSX2IP, SLC9A2, RIMS2, DPCD, NEK1, NINJ1, CEBPZ, DGKZ, PLD6, PFKFB3, UBIAD1, FRMD1, FSTL4, ARHGEF6, RPL18A, SOCS3, HIGD2A, SPA17, SNX3, PGM2L1, SREBF2, SGCG, CD81, CANX, DFFB, P2RY2, PSMB2, TAL2, KLHDC1, IGFBP2, SLC9A9, BORCS7, MAPKAPK2, TC2N, MCTP1, KARS1, ACO2, TIMM17A, PURA, OAT, BAALC, MB21D2, KIAA0408, ZNF326, SPTSSB, GREB1L, LYPLA2, LRP12, FGFR3, OTOL1, FAAH, STK4, AGTRAP, CHRNA9, SORBS1, SS18L2, NR2F2, REXO2, ASXL3, TTLL7, PTPN3, PRPF38B, PTPRS, TMEM51, LGR5, CLASP2, APBA2, CRYM, DKK2, GJA1, ST14, ST13, ACAD8, SMYD5, CNOT9, TALDO1, SELENOM, NREP, MRM2, SPOUT1, PCP4, LHX3, GNAO1, ANAPC16, SLITRK2, RAB15, LRTOMT, DUSP19, VPS26A, KIAA0513, SDC4, DYM, BBS5, CALM2, CALD1, CCDC126, PTPRK, THYN1, APBA1, SFT2D1, ATOH8, ERLIN1, AVL9, RORB, EFCAB6, PPIG, ATP6V1G1, DGKI, VRK2, MMD, FZD10, HAPLN2, CACNA2D2, FRMPD4, PEX13, AP2M1, ZCRB1, NEDD4, SNX14, POFUT3, AK8, EBF1, RPL19, TMPRSS7, NDUFV1, CEBPG, CCT6A, LYSMD2, GCC2, NFIB, DIXDC1, VPS54, TTLL1, MAP1LC3A, COL13A1, RPS20, TNS1, CD99L2, CYB5B, NPY2R, MGAT4C, NBEAL1, DEGS1, MMEL1, NEK7, SINHCAF, ESPN, SLC35F3, RSPH9, ADGRV1, SCCPDH, NDUFAB1, THAP4, DECR1, WIPI1, PLEKHG4, CST3, ANOS1, URM1, CANT1, MED29, PDIA4, ERBB4, SPAG1, PPP1R14D, KIZ, PTPRQ, RPL15, ENTPD1, ALDH1A3, STMN1, IFT38, UBXN2A, SFXN3, CDCP2, RPP25, PSMG2, UFD1, B3GNT2, SHROOM2, TWSG1, UST, RTN4, ARHGEF4, PPIL1, BRINP1, CDK17, KCTD7, APP, PTMS, ITGA6, ALDH9A1, PSME3, MARCHF6, DOHH, MTFR1L, TMED10, PLRG1, EFNB1, ANAPC4, ZBBX, ATP1B1, LFNG, CSPP1, STX1A, RAVER2, MYL12A, SRD5A1, AP3S2, LRRFIP1, USH1C, YWHAZ, SLC6A9, A2M, IP6K2, FARS2, ATP5PB, POLR2J, UTRN, MACF1, STON1, SDR42E2, AGBL4, HMCN1, APBB2, S100A6, BRSK2, GABRA2, ITGA8, ERH, RBM24, CAPZB, ARMC1, ENPP4, WASF3, P2RX4, LIAS, HSPA4L, SLC12A4, S100Z, MGARP, KHDRBS3, ZBTB20, NDUFB8, LYSMD1, RMDN2, SMIM19, PLBD1, HYCC2, SANBR, FAM168B, MYH9, CMTM6, SMIM5, MRPL14, GGCT, RALGAPA1, POLE4, SPSB1, DMAC2, RPS6KB1, PSMD5, PLCXD3, TPM2, CERS4, CAPRIN1, NEK5, RSPO3, PAPSS1, GRIP1, INPP5F, RCC2, H2AZ1, CFAP144, RARB, ADGRG6, RNF32, ZMPSTE24, NELL1, CRYBA4, NTPCR, NELFE, EYA1, DRG2, NECAB3, CMTM8, NANOS1, KCNA2, ARHGDIG, GOT2, KCNN2, TFPI, LZTFL1, PODXL2, NMNAT2, REXO4, ENDOG, PPP2R3A, UBE2E1, JPT1, TGFB2, CPEB4, TOMM20, RASD2, DICER1, RNF224, DNAJB13, OTOA, SSBP3, HSPA8, TRMT61A, FAM135A, AARSD1, EPHA4, MYO3A, TULP4, OST4, IQGAP2, HDAC2, TGFBR1, PTBP1, DLK1, LBH, BBOX1, STARD9, MAP4, FKBP9, TOGARAM1, GJB6, AKAP12, BASP1, SEMA3D, RABEPK, SPPL2A, CRABP1, PTPRT, MRPL54, EAPP, KIF18A, AK1, HS3ST6, PUS1, ZBTB44, GLO1, GTF2B, MAPK8IP3, SSR1, PABPC1, PCYOX1, NDUFS8, TEAD3, HSP90AB1, MYO15A, PLPPR1, BECN1, NDUFS1, PSMA4, CHGA, KIF27, PBDC1, TYRO3, KIAA1671, FLCN, FGFRL1, PPP1CB, NDUFB6, MRPL47, COX5A, SLC27A1, PCID2, AGPAT5, SLC22A7, TNC, CALML4, CXCL14, ANKRD60, KCNK1, SMARCA2, GNG10, TPCN2, NXN, THRB, TRIM71, SUDS3, RELN, BRAT1, LRTM2, TRAPPC4, COMMD1, POLR2K, ACAD11, DSCAML1, TSPAN6, TMEM108, PTN, TUBB2B, TPPP3, GALNT10, ID2, TCFL5, DCLK2, TEX14, AGPAT3, COPE, AK7, ARHGEF7, CSRNP3, CFAP126, CPAMD8, GLT8D1, SLC26A4, ATP5MC3, BAG5, CRACDL, GALNT1, FICD, ERC2, TBC1D19, ATP6V1C1, TRPV4, DLK2, PLEKHG1, CACNA1D, DMD, NOTCH1, PRELID3B, BMP7, PRKG2, ADCY7, NAA25, DHX29, COX20, TUBB2A, PRDM16, CDH11, TBXA2R, RAB3IP, GPX4, DCAF13, TBL2, FCF1, ST6GALNAC5, CD3E, LDB3, RPS8, ABCD3, MCEE, COL24A1, ITPKB, UNC13D, FH, SEH1L, UQCR11, TRAPPC2, MT3, TWF2, MYO6, RFX8, SYNGR1, DCDC2, FLNB, CALM1, RPAP3, GLB1L2, CYB5R4, CAST, CFAP52, TECTA, TBC1D14, USP2, KRT7, PLS1, AMIGO2, ACTR1A, REPS2, HS3ST1, SCNN1B, LTO1, CDKL1, RRAD, DIABLO, SKP1, PDIA6, BAG3, RRAS2, DGKQ, BTNL2, TBCEL, GCLC, GMPPB, CLTA, NLGN3, RBIS, ANKRD44, FAM89A, ABTB2, NME1, PHAX, ANKRD24, ANKFN1, UTP14A, SLCO5A1, SWAP70, HIPK3, RNF7, GPR146, B3GAT2, GALNT9, SERINC2, CBLN4, DNASE2B, AMY2A, ETFRF1, SPOCK1, OXNAD1, ARID3B, MBNL2, LARP7, SIK1, SLC6A2, LRPAP1, LYAR, DRC8, GFI1, NR2F1, GPR78, GRAMD1B, ECI2, ADAMTS12, EEF1A2, EIF4A2, SRSF3, ATG12, PCDHGC3, ANKDD1B, TP63, SPRY2, TRIM36, FGFBP1, FBXW2, BEST1, CTNNBL1, NTM, NDUFS2, CDH1, KIAA1191, LINGO3, CISD2, EPHB6, MYCBPAP, DAP, CKLF, NUP214, RASEF, FGF3, SESN1, SYT6, SAP30BP, TIPRL, SATB1, CLPTM1L, MYCBP, MTX2, PLOD2, HAS2, SRSF10, GPAT3, LDLRAD4, PSMC6, TRIB2, TTC28, MTFP1, APCDD1L, EIF3H, FASTKD4, UAP1L1, ODAD4, MCF2L, SPAG6, KAZALD1, DSG2, CRMP1, HEY1, ATP6V1E1, MRPS12, AFF3, TANC2, NUP88, CTBP2, ID1, FOXN4, TIMP2, ARL1, ENO4, EXOSC1, MCUB, ETV6, HIPK1, KIF5B
Column: mmc6.xlsx-Cluster_6-gene

Paper: PMC12616014 (part 1 of 4)
